Paper: PMC9470172
Gene lists read by software from the paper's tables and supplementary files (Rummagene). Names were converted to human gene symbols, whatever the organism studied; row order is not kept.

Column: can-16-1434.nxml--gene1
Caption: All different genes with number of mutations in each gene are tabulated in Supplementary **Table 3**  VUS mutations in other HRR pathway genes (except BRCA1/2)ATMRAD50CHEK2RAD51MRE11ATR
Genes (33): BRIP1 BRCA2 WRN FANCE MSH3 ATM PMS2 CHEK2 MRE11 CDH1 TP53 FANCM SEC23B NF2 MLH3 NBN ERCC2 RECQL4 RAD54L MSH6 SBDS MLH1 MUTYH MSH2 ATR FANCD2 RAD50 BRCA1 NF1 BARD1 FANCF RAD51D SDHB

Column: can-16-1434.nxml--gene2
Caption: All different genes with number of mutations in each gene are tabulated in Supplementary **Table 3**  VUS mutations in other HRR pathway genes (except BRCA1/2)ATMRAD50CHEK2RAD51MRE11ATR
Genes (17): MSH6 RET CHEK2 RECQL4 SEC23B RAD54L PMS2 ATM RAD51C SDHB BRIP1 FANCI CDH1 ERCC2 PRF1 MSH2 RAD50

Column: can-16-1434.nxml--gene3
Caption: All different genes with number of mutations in each gene are tabulated in Supplementary **Table 3**  VUS mutations in other HRR pathway genes (except BRCA1/2)ATMRAD50CHEK2RAD51MRE11ATR
Genes (5): NBN RAD54L ATM FANCM RECQL4

Column: can-16-1434.nxml--HRR_gene
Caption: All different genes with number of mutations in each gene are tabulated in Supplementary **Table 3**  VUS mutations in other HRR pathway genes (except BRCA1/2)ATMRAD50CHEK2RAD51MRE11ATR
Genes (6): RAD51 ATR ATM MRE11 CHEK2 RAD50
